Paper: PMC6356827
Source: Rummagene, which extracts columns of genes from supplementary tables. Genes are given as human symbols even where the study used another organism, and not in the table's order.

Column: cancers-11-00012.nxml--Proteins
Caption: CD56, and nestin. Only few cells were positive for EGFR and CD44 (Figure 1, **Table 1**)  Immunohistochemical characterisation of the original tumor compared to R2J monolayer cells and to R2J forming spheres. The expression level is expressed as followed: -: no expression, +: positive expression, nd: Not determinedATRX+nd−CD56EGFRP16/INK4CD34CD44
Genes (5): NCAM1 ATRX CD34 CD44 EGFR
